Paper: PMC13810895
Source: Rummagene, which extracts columns of genes from supplementary tables. Genes are given as human symbols even where the study used another organism, and not in the table's order.

Column: 13046_2026_3821_MOESM1_ESM.xlsx-STRESS_SIGNATURES-CHEMICAL_STRESS_SIGNATURE_Crippa_et_al_2026
Genes (33): ASB2, BIRC3, CCL5, CD22, CSF2, CXCL1, CXCL2, CXCL8, CYP1A1, FAM167A, ICAM1, IL1A, IL24, IL6, IL7R, KCNAB1, KCNQ4, LPXN, MMP1, MYPN, NEURL1, PDCD1LG2, PPP4R4, PTPRR, RELB, SAA2, SCG5, SERPINB2, SERPINB7, SH2D5, TNFRSF13C, VIPR1, VNN1

Column: 13046_2026_3821_MOESM1_ESM.xlsx-STRESS_SIGNATURES-METABOLIC_STRESS_SIGNATURE_Falletta_et_al_2017
Genes (80): ABL2, ADM2, AKNA, AKT3, ALDH1L2, AMH, ANGPTL4, ARHGEF2, ASNS, ATF3, ATF4, ATXN2L, BEST1, BIN3, CARS1, CBS, CCN1, CDH19, CEBPG, CHAC1, CHKA, CLIC4, CREB5, CTH, CXCL8, DDIT3, DDIT4, DDR2, DLX1, DUSP4, DUSP6, EFNB2, EGR1, EIF3CL, FAM107B, GADD45A, GDF15, GPT2, GRPEL2, HERPUD1, HINT3, IFRD1, INHBE, KHDRBS3, KLF4, LHX8, LIMCH1, MID1IP1, MSC, MTHFD1L, MTHFD2, MYLK, NCOA7, NFIA, NUPR1, ODC1, OSBPL10, OSBPL6, OSGIN1, PCK2, PDE4D, PHC2, PMAIP1, PMEPA1, PPM1M, PPP1R15A, PSAT1, PSMC3IP, PSPH, PTPDC1, RCAN1, RGMB, RND3, RNF41, SCRG1, SLC1A4, SLC1A5, SLC25A24, SOWAHC, TRMT13

Column: 13046_2026_3821_MOESM1_ESM.xlsx-BINDEA_SIGNATURES-BINDEA_SIGNATURES_Bindea_et_al_2013
Genes (9): CXCL10, CXCL11, CXCL9, IL1B, IL6, IRF5, NOS2, STAT1, TNF

Column: 13046_2026_3821_MOESM1_ESM.xlsx-BINDEA_SIGNATURES-Unnamed_1
Genes (5): CD14, CD33, CSF1R, FCGR1A, ITGAM

Column: 13046_2026_3821_MOESM1_ESM.xlsx-BINDEA_SIGNATURES-Unnamed_2
Genes (6): CSF3R, CXCR1, CXCR2, FCGR3B, FPR1, SIGLEC5

Column: 13046_2026_3821_MOESM1_ESM.xlsx-BINDEA_SIGNATURES-Unnamed_3
Genes (10): KIR2DL1, KIR2DL3, KIR2DL4, KIR2DS4, KIR3DL1, KIR3DL2, KIR3DL3, NCR1, XCL1, XCL2

Column: 13046_2026_3821_MOESM1_ESM.xlsx-BINDEA_SIGNATURES-Unnamed_4
Genes (13): APBA2, APOL3, CTSW, DUSP2, GNLY, GZMA, GZMH, KLRB1, KLRD1, KLRK1, NKG7, PRF1, RUNX3

Column: 13046_2026_3821_MOESM1_ESM.xlsx-BINDEA_SIGNATURES-Unnamed_6
Genes (5): IFNG, IL12RB2, STAT4, TBX21, WFDC1

Column: 13046_2026_3821_MOESM1_ESM.xlsx-BINDEA_SIGNATURES-Unnamed_8
Genes (7): CD2, CD3D, CD3E, CD3G, CD6, SH2D1A, TRAT1

Column: 13046_2026_3821_MOESM1_ESM.xlsx-BINDEA_SIGNATURES-Unnamed_9
Genes (6): CD163, CD68, CSF1R, IL10, MMP9, MSR1

Column: 13046_2026_3821_MOESM1_ESM.xlsx-BINDEA_SIGNATURES-Unnamed_11
Genes (7): CD163, CD68, IL10, MRC1, MS4A4A, MSR1, VSIG4

Column: 13046_2026_3821_MOESM1_ESM.xlsx-BINDEA_SIGNATURES-Unnamed_12
Genes (7): BLK, CD19, FCRL2, MS4A1, PNOC, SPIB, TNFRSF17

Column: 13046_2026_3821_MOESM1_ESM.xlsx-BINDEA_SIGNATURES-Unnamed_13
Genes (7): CCL13, CCL19, CCR7, CD209, CD83, HSD11B1, LAMP3

Column: 13046_2026_3821_MOESM1_ESM.xlsx-BINDEA_SIGNATURES-Unnamed_15
Genes (9): ACTA2, COL1A1, COL1A2, COL3A1, FAP, FN1, PDGFRA, PDGFRB, THY1

Column: 13046_2026_3821_MOESM1_ESM.xlsx-BINDEA_SIGNATURES-Unnamed_17
Genes (5): GATA3, IL13, IL4, IL5, STAT6

Column: 13046_2026_3821_MOESM1_ESM.xlsx-BINDEA_SIGNATURES-Unnamed_18
Genes (6): CDH5, CLDN5, ENG, KDR, PECAM1, VWF

Column: 13046_2026_3821_MOESM1_ESM.xlsx-ISR_SIGNATURES-ISR_Core_19_manually_curated
Genes (19): ASNS, ATF3, ATF4, ATF5, CHAC1, DDIT3, DDIT4, GADD45A, GDF15, HERPUD1, NDRG1, PHGDH, PPP1R15A, PSAT1, SESN2, SLC1A4, SLC7A11, TRIB3, VEGFA

Column: 13046_2026_3821_MOESM1_ESM.xlsx-ISR_SIGNATURES-ATF4_Consensus_41_Neill_Masson_2023
Genes (40): ALDH1L2, ASNS, ATF3, ATF5, ATG3, ATG7, BECN1, BNIP3, CARS1, CBS, CEBPB, CEBPD, CEBPG, CHAC1, CTH, DDIT3, DDIT4, EIF4EBP1, GADD45A, GDF15, HERPUD1, IFRD1, INHBE, MAP1LC3B, MTHFD2, NDRG1, NUPR1, PCK2, PHGDH, PMAIP1, PPP1R15A, PSAT1, PSPH, RND3, SLC1A4, SLC1A5, SLC7A11, SQSTM1, TRIB3, VEGFA
